Paper: PMC9977725
Gene lists read by software from the paper's tables and supplementary files (Rummagene). Names were converted to human gene symbols, whatever the organism studied; row order is not kept.

Column: 41598_2023_29843_MOESM2_ESM.xlsx-Table_S2-Unnamed_3
Caption: After the systematic review, a total of 22 studies were selected17,21–41 (Table **S1**)  Supplementary Tables
Genes (146): ABCA13, ACOXL, ACY3, ADH4, ADK, AGMO, ALDH7A1, AMZ1, ANK1, ANKK1, ANLN, APOB, ARSJ, B3GALT4, BDKRB2, BDNF, BICC1, BTBD3, C1QTNF9, C1orf159, C7orf57, CACNA2D3, CCDC30, CDADC1, CDH15, CHST11, CLK3, COL11A2, COL7A1, COMT, COPZ1, CPEB4, CR1L, CREB5, CREM, CYB5B, CYFIP1, CYP1A1, DAAM1, DLGAP2, DNHD1, DPP10, DRD4, DROSHA, ELF3, ELOVL1, EPX, ERC2, FBXW5, FGF12, GAREM1, GATA4, GFI1, GGTA1, GIMAP4, GINS2, GMDS, GNA12, HCN2, IGF2, INSL3, IZUMO1, IZUMO2, JAM3, JUN, KDM4A, KLHDC7B, KLHDC9, KPTN, LAMB2, LAT, LIME1, LMNTD1, LRIG1, LRRC14B, MAFG, MAFK, MAN2A1, MARK2, MEIS2, METTL21C, MYO10, MYO1D, MYOM2, MYT1L, NCKAP5, NFIX, NGFR, NRN1, NUBP1, OPA1, OR4C13, OR4P4, PAX6, PBXIP1, PCNX3, PDCL2, PDE7A, PDLIM5, PEX2, PGBD5, PGGHG, PLB1, PLCH2, PLD5, PPIL1, PPP4R2, PRDM9, PTPRF, RAB23, RAB5B, RASGEF1C, RIN3, RPH3AL, SDHAF1, SDK2, SEMA4B, SGK2, SKI, SLC52A3, SLC6A3, SLC6A4, SLC7A8, SLIT3, SMOC2, SORBS2, SPTBN2, ST3GAL3, SVOP, TARBP1, TMEM140, TNFSF14, TNXB, TPH2, TRERF1, URAD, USP31, VIPR2, VPS28, ZBTB38, ZFYVE28, ZIC4, ZMIZ1, ZNF454, ZNF544, ZNF706

Column: 41598_2023_29843_MOESM2_ESM.xlsx-Table_S3-Unnamed_4; 41598_2023_29843_MOESM2_ESM.xlsx-Table_S4-Unnamed_4; 41598_2023_29843_MOESM2_ESM.xlsx-Table_S5-Unnamed_4; 41598_2023_29843_MOESM2_ESM.xlsx-Table_S6-Unnamed_4; 41598_2023_29843_MOESM2_ESM.xlsx-Tabls_S7-Unnamed_4; and 6 more
Caption: After the systematic review, a total of 22 studies were selected17,21–41 (Table **S1**)  Supplementary Tables
Genes (72): ABCA13, ACOXL, ACY3, ALDH7A1, AMZ1, ANKK1, APOB, B3GALT4, BDKRB2, BICC1, C1QTNF9, C7orf57, CDADC1, CDC20, CHST11, COL7A1, COMT, COPZ1, CPEB4, CR1L, CYP1A1, DNHD1, DPP10, DRD4, FGF12, GAREM1, GATA4, GGTA1, HCN2, INSL3, IZUMO2, JAM3, JUN, KPTN, LAMB2, LIME1, LMNTD1, LRRC14B, MYO10, MYO1D, MYOM2, MYT1L, NGFR, OR4C13, OR4P4, PBXIP1, PCNX3, PDCL2, PDE7A, PGBD5, PGGHG, PPIL1, PPP4R2, RASGEF1C, RIN3, RPH3AL, SDHAF1, SDK2, SEMA4B, SKI, SLC52A3, SLC6A3, SLC6A4, SVOP, TARBP1, TMEM140, TNXB, TPH2, TRERF1, VIPR2, ZMIZ1, ZNF544

Column: 41598_2023_29843_MOESM2_ESM.xlsx-Table_S12-Unnamed_4; 41598_2023_29843_MOESM2_ESM.xlsx-Table_S16-Unnamed_4; 41598_2023_29843_MOESM2_ESM.xlsx-Table_S17-Unnamed_4
Caption: After the systematic review, a total of 22 studies were selected17,21–41 (Table **S1**)  Supplementary Tables
Genes (62): ABCA13, ACOXL, ACY3, ALDH7A1, AMZ1, ANKK1, APOB, B3GALT4, BDKRB2, BICC1, C1QTNF9, C7orf57, CDC20, CHST11, COL7A1, COPZ1, CR1L, CYP1A1, DNHD1, DPP10, DRD4, FGF12, GAREM1, GATA4, HCN2, INSL3, IZUMO2, JAM3, JUN, KPTN, LIME1, LMNTD1, LRRC14B, MYO10, MYO1D, MYOM2, MYT1L, NGFR, OR4C13, OR4P4, PCNX3, PDCL2, PDE7A, PGBD5, PGGHG, PPP4R2, RIN3, RPH3AL, SDK2, SEMA4B, SKI, SLC52A3, SLC6A3, SLC6A4, SVOP, TARBP1, TMEM140, TNXB, TPH2, TRERF1, VIPR2, ZNF544

Column: 41598_2023_29843_MOESM2_ESM.xlsx-Table_S21-Unnamed_6
Caption: After the systematic review, a total of 22 studies were selected17,21–41 (Table **S1**)  Supplementary Tables
Genes (737): ABCA3, ABCC8, ABHD3, ABRACL, ABTB2, ACAT2, ACE, ACSBG2, ADAM11, ADAMTS15, ADARB2, ADCY9, ADGRA1, ADGRB2, ADHFE1, AHNAK, AHRR, AIG1, AKAP3, AKR1B1, ALDH2, ALLC, ALPI, ALPK3, AMFR, AMOTL1, AMOTL2, ANAPC4, ANKRD11, ANKRD29, ANKRD42, ANP32A, ANP32B, ANTXR1, AP1S1, APOBEC3D, APOE, ARHGAP22, ARHGAP45, ARHGEF17, ARHGEF19, ARHGEF26, ARHGEF28, ARID3A, ARMC7, ARMH1, ARPC3, ASB2, ASCL1, ASNSD1, ASPSCR1, ATAD3C, ATP2C2, ATRNL1, B3GAT3, B3GLCT, B3GNT3, BAG3, BAHCC1, BATF, BCAT1, BHLHE23, BICDL1, BMP3, BMPER, BRCA2, BRSK2, BTBD10, BTBD7, BUB1B, C11orf16, C1QL2, C6orf15, C6orf47, CA3, CALR, CAND1, CAPN1, CASR, CBX8, CCAR1, CCDC124, CCDC150, CCDC154, CCDC6, CCDC71, CCDC83, CCDC88C, CCSAP, CD300LG, CD93, CDC6, CDH4, CDK4, CDK6, CDKN2C, CDON, CEACAM16, CENPN, CEP41, CETN3, CFAP77, CGB7, CGRRF1, CHCHD6, CHD5, CHD6, CHMP4C, CHPT1, CHST13, CIAO1, CIMAP3, CIT, CKB, CLEC11A, CLEC16A, CLIC6, CLPB, CLTC, CMC1, CMTM6, CNNM4, CNOT12, CNOT8, COG8, COMMD2, COPG1, COX6A1, CPNE4, CPXM2, CRTAP, CRYGC, CSRP2, CTRB1, CTU1, CYP1B1, CYP26B1, CYP2C9, CYP4F12, CYSTM1, DAGLA, DAND5, DAP, DAPK2, DAPP1, DCP2, DCSTAMP, DCTN2, DDX10, DGKE, DIMT1, DIP2C, DIRAS2, DIXDC1, DLC1, DLL1, DNAH17, DNAH2, DNAI2, DNAJB14, DNAJB6, DNAJC10, DNAJC3, DOCK1, DOCK6, DOK6, DPF3, DRG1, DSCAML1, DSG2, DTX4, DUSP16, DYNC1H1, EBF1, EBF3, EBPL, ECHS1, ECRG4, EEF2, EFNA5, EFR3B, EGLN1, EGR3, EHBP1L1, EHD1, EIF3D, EIF3G, ELL3, ELOVL4, ELP3, EMC9, ENO1, ENPP1, EPAS1, EPHA2, EPHA6, EPN3, ERICH1, ERICH6B, ESPN, ETFB, EVA1C, EVC, EVI5, EVPL, EVX2, EXOSC4, EZH1, FAAP20, FAM124A, FAM163A, FAM168A, FAM20C, FAM50B, FAM78A, FANCF, FAT2, FAT4, FBRSL1, FBXL17, FCRLB, FH, FHIP2B, FILIP1, FKBP9, FLG, FNBP1, FNDC3A, FOXD3, FOXG1, FOXN2, FSCN1, FUCA1, FUT4, FUT9, FYN, GABBR2, GABRP, GAK, GAL3ST2, GALNS, GALNT17, GAREM2, GATAD1, GET4, GHR, GJB5, GLI2, GLI3, GNA14, GOLGA7B, GP9, GPBP1L1, GPC1, GPR137B, GPRC5C, GPX7, GRAP2, GREB1, GREB1L, GRID2IP, GRN, GSS, GUCY2D, GXYLT2, HBP1, HCN2, HDAC4, HDHD2, HELT, HES5, HGS, HIGD1B, HINT3, HIP1, HIRA, HLA-E, HNRNPH1, HOXD9, HPCA, HPS3, HRH3, HSD17B12, HSPA2, HSPA9, HSPH1, HTR6, IFT38, IK, IL12A, IL17RD, INKA1, INTS1, INTS4, IRAK2, IRF4, ISL1, ISM1, ITPKB, ITPRIP, JAG1, JAK3, JCAD, KANSL2, KCNA2, KCNG4, KCNJ6, KCNK9, KCNQ3, KCTD3, KDM6B, KIAA1671, KIAA1755, KIF13B, KIF26A, KIF7, KIFC1, KLB, KLHL20, KLHL25, KLHL28, KPNA3, KRR1, LEKR1, LEMD2, LETM1, LHX5, LHX8, LHX9, LIN37, LMAN1, LMNB2, LNPK, LPIN1, LRFN2, LRIG1, LRMDA, LRP1, LRP11, LRRC14, LRRC14B, LRWD1, LSM11, LSM14B, LSM7, LSMEM2, MACROD1, MAL2, MAML3, MAP3K7CL, MB21D2, MCCC2, MCM3, MEGF11, MEIS2, MEOX2, METRN, METTL3, MFAP1, MGMT, MIA3, MICA, MICALL2, MICU3, MLLT6, MMADHC, MMP9, MON2, MORN1, MROH6, MRPL23, MRPL58, MRPS18B, MRPS31, MSH6, MSX1, MTAP, MTCH1, MTOR, MTR, MTSS1, MUC21, MUC6, MVB12B, MYBPC2, MYH10, MYH15, MYLK4, MYOM2, MYORG, NAA15, NAGA, NANP, NAT16, NDUFA6, NEBL, NEDD4, NFE2, NKX1-2, NKX2-2, NKX3-2, NLRC5, NMRK2, NMU, NOTCH1, NOTCH3, NOTCH4, NOX4, NPAS2, NPAT, NPTX1, NQO2, NR2F6, NSG2, NT5M, NTM, NTNG2, NUDT3, NXN, NXPH4, NYAP1, OPCML, OR10C1, OR10H1, OR1E2, OSBP2, OTX1, PABPC1, PACC1, PAGR1, PANK4, PARD3, PAX5, PAXIP1, PCBP4, PCCB, PCGF3, PCMTD1, PCNX4, PCOLCE2, PDGFB, PDRG1, PEBP4, PEX12, PFDN4, PGBD1, PGGHG, PGLYRP2, PGLYRP3, PHACTR1, PHACTR3, PHF20, PHLDA3, PIEZO2, PIGL, PIK3C2G, PIK3CD, PITPNM2, PLCH2, PLEKHG3, PLEKHG4B, PLEKHH2, PLEKHS1, PLIN2, PLK2, PLOD1, POC5, POLR2H, POLR3E, POLRMT, POM121L2, POU4F1, PPFIA3, PPID, PPM1F, PPM1H, PPP1R11, PPP1R2, PPP1R3B, PRKAB2, PRKACA, PRKAG2, PRKRIP1, PROS1, PRPF18, PRR35, PRXL2A, PSMD8, PTDSS2, PTGDR, PTPN23, PTPRE, PURB, PXDC1, PYCR3, RAB15, RAB26, RAB32, RADIL, RAI1, RAP2B, RASA3, RASL10B, RASL12, RBM44, RBM45, RBM47, RCN1, RDX, REEP2, RETN, RGS7BP, RHOB, RHOBTB3, RHOV, RHPN2, RNF114, RNF152, RNF166, RNFT1, RP1, RPA2, RPH3AL, RPL30, RPL37A, RPP25, RSPH3, RTL6, RTN1, RUFY1, RUMY1, RUVBL1, RWDD2B, RYBP, SACM1L, SAMD14, SAMD8, SAPCD2, SASH1, SATB2, SCAMP4, SCAP, SCARA5, SCGN, SCLY, SDHA, SDK2, SDS, SEMA6B, SERPINB1, SERPINB13, SERTM1, SFMBT2, SFSWAP, SH2B2, SH2D3C, SH3BP4, SH3BP5L, SH3PXD2A, SH3TC1, SHANK2, SIAH2, SIGLEC15, SIPA1L3, SKIC2, SLC11A1, SLC16A12, SLC16A13, SLC1A1, SLC25A22, SLC25A29, SLC25A46, SLC2A13, SLC2A4, SLC35B2, SLC35E3, SLC35F1, SLC37A1, SLC39A8, SLC41A1, SLC5A7, SLC60A2, SLC67A2, SLC6A1, SLC6A7, SLC9A1, SLC9A3, SLC9D1, SLCO4C1, SLIT3, SLITRK5, SLU7, SMCHD1, SMIM14, SNORC, SNTG2, SNX19, SNX32, SOFU1, SORCS2, SPAG16, SPATA18, SPATS1, SPC24, SPDL1, SPIDR, SPON1, SPTBN2, SSBP2, SSC5D, SSRP1, ST18, STARD10, STK10, STK32B, STK35, SUCLA2, SUGCT, SULT1A1, SVBP, SYT8, TACR2, TAF10, TAMM41, TANC2, TBC1D16, TBC1D22A, TBC1D24, TBC1D4, TBL3, TBXT, TCERG1L, TECPR1, TENM4, TFAP2D, TFAP2E, THBS1, TICAM1, TM4SF19, TM9SF2, TMCC2, TMCC3, TMED10, TMEM131, TMEM132D, TMEM181, TMEM229A, TMEM243, TMEM268, TMEM62, TMPRSS6, TNPO1, TNRC18, TNXB, TOR1AIP1, TOR4A, TP53INP2, TP73, TPRKB, TRAPPC12, TRDN, TRIM25, TRIM26, TRIM27, TRIM56, TRIM62, TRPM5, TSKS, TSLIG3A, TTC4, TTLL13, TTLL3, TUBGCP6, TXNIP, UBC, UBE2F, UBE2N, UBTD1, UNC13B, UPF1, UQCC4, USP19, USP22, USP34, USP45, UST, VAV3, VPS4A, VPS52, VSNL1, WDR27, WDR59, WDR82, WFDC11, WNK2, WNT11, WSCD2, WWC2, XKR6, XRCC5, XXYLT1, YES1, YPEL4, ZBTB35, ZBTB38, ZBTB45, ZC3H8, ZCCHC2, ZDHHC1, ZDHHC8, ZFP30, ZFP62, ZFR2, ZHX2, ZIC1, ZIC5, ZNF132, ZNF17, ZNF224, ZNF285, ZNF287, ZNF341, ZNF354C, ZNF488, ZNF592, ZNF627, ZNF699, ZNF738, ZNF747, ZNF763, ZNF764, ZNF770, ZNF836, ZNF85, ZNF90, ZSWIM4, ZSWIM5

Column: 41598_2023_29843_MOESM2_ESM.xlsx-Table_S23-Unnamed_6
Caption: After the systematic review, a total of 22 studies were selected17,21–41 (Table **S1**)  Supplementary Tables
Genes (10): COG8, FUCA1, GRAP2, JAG1, LSM7, MLH1, NOTCH1, SSC5D, TAP2, UST
